Source: Rummagene, which extracts columns of genes from supplementary tables. Genes are given as human symbols even where the study used another organism, and not in the table's order.

Genes (8): FOXP3 MRC1 CD68 CD8A CD4 CD274 CD163 CD86
Column: 44276_2024_56_MOESM1_ESM.docx-1-Antibody

Paper: PMC11523988
